Paper: PMC12389381
Gene lists read by software from the paper's tables and supplementary files (Rummagene). Names were converted to human gene symbols, whatever the organism studied; row order is not kept.

Column: nutrients-17-02630.nxml-Table_5-Gene
Genes (9): MTHFR SLC44A1 PEMT MTHFD1 CHDH CHKA MTR MTRR BHMT
